Paper: PMC5347756
Source: Rummagene, which extracts columns of genes from supplementary tables. Genes are given as human symbols even where the study used another organism, and not in the table's order.

Column: oncotarget-07-83101-s004.docx-0-geneName
Caption: tissues. The mRNAs with a fold change no less than 1.3 were screened out (**Supplementary Table S7**)
Genes (46): ARPC1A, ATL2, ATP2A2, BCL2L11, BRPF3, C9orf40, CAPN15, CASP3, CEBPG, CLK2, CSTB, DCUN1D5, EGLN3, EIF4A1, FAT1, GOLPH3, GPR63, HMGA2, IGF2BP1, KIF2A, LDHA, LMBR1L, MAPK6, MAZ, NET1, NF1, PANK3, PANX1, PDCD6, PDIA6, PGK1, PLXNA1, POFUT1, PPIA, PSME3, REEP3, RNF2, RPLP0, SEC23A, SHMT2, TCERG1, TNFRSF12A, TOMM40, TOP1, TUBB, ZBTB39

Column: oncotarget-07-83101-s003.docx-0-Gene
Caption: results from five informatics databases, TargetScan, PicTar, RNA22, PITA and miRanda/mirSVR (data shown in **Supplementary Table S6**)
Genes (109): AAR2, AGO4, ALDH9A1, ANKRD11, APP, AREL1, ARID4B, ARPC1A, ATL2, ATP2A2, BACH1, BCL2L11, BCL2L2, C5orf15, C9orf40, CAPN15, CASP3, CDK17, CDKN1A, CDKN1B, CEBPG, CENPB, CEP120, CERS2, CHD1, CHMP7, CLIP4, CLK2, CNIH4, CORO1C, CSTB, CTCF, CUL4A, DCUN1D5, DNAJB9, DYNLL2, EFCAB14, EGLN3, EIF3G, EIF5, EPDR1, EZH1, FAM168B, FAT1, FBXW11, FOXC1, GOLPH3, GPR63, HNRNPUL1, ID3, IGF2BP1, KHSRP, LDHA, LMBR1L, LONRF1, MAP7D1, MAPK6, MAZ, MIDEAS, MKNK2, MLLT3, MTF2, NDUFA7, NDUFB2, NDUFC1, NET1, NF1, NFIB, PANK3, PANX1, PDCD6, PDIA6, PGK1, PHLPP2, PLEKHJ1, PLXNA1, POFUT1, PPIA, PRPSAP1, PSME3, RNF138, RNF2, RPLP0, SDCBP, SEC23A, SERF2, SF1, SHMT2, SLC35A4, SLC9A1, SRF, STARD7, STXBP5, TAF15, TCERG1, TMEM127, TNFRSF12A, TOMM40, TOP1, TSC22D2, TUBB, TXLNA, TXNIP, USP6NL, WSB1, ZBTB39, ZCCHC3, ZNF274, ZNF529
